Paper: PMC10804933 (part 18 of 19)
Source: Rummagene, which extracts columns of genes from supplementary tables. Genes are given as human symbols even where the study used another organism, and not in the table's order.

Column: mmc1.xlsx-Table_S7-Unnamed_85
Genes (1141): A4GALT, AASS, ABAT, ABCA8, ABCG2, ABHD15, ABHD17C, ABHD6, ABI3BP, ABTB2, ACACB, ACADL, ACKR3, ACOXL, ACP6, ACSBG2, ACSF2, ACSL6, ACSS1, ACSS3, ACTMAP, ADAM15, ADAMTS1, ADAMTS12, ADAMTS2, ADAMTS3, ADAMTS4, ADAMTS6, ADAMTS9, ADCY2, ADCYAP1R1, ADGRB1, ADGRF3, ADGRG1, ADGRG2, ADGRG3, ADGRG6, ADGRV1, ADH6, ADIRF, ADPRM, ADRA1D, AGAP1, AGBL2, AGPAT5, AGTR1, AHCYL2, AHNAK, AIF1L, AIM2, AKAIN1, AKR1C3, AKT1S1, ALDH1A1, ALKBH2, ALOX12, AMER2, AMIGO2, AMOT, ANKS1B, ANOS1, ANTXR2, ANXA5, APCDD1L, APH1B, APOBEC2, APOL2, ARHGAP10, ARHGAP21, ARHGAP28, ARHGAP31, ARHGAP40, ARMCX4, ARSD, ARSL, ASAP3, ASB15, ASB18, ASCL2, ASPA, ASPRV1, ATOH8, ATP10A, ATP10B, ATP1A2, ATP1A4, ATP2B4, ATP2C2, AVPR1A, AXDND1, AXL, BAALC, BACE2, BAG3, BARD1, BCHE, BCL11B, BCL2, BCL2L10, BCL2L11, BCL2L12, BCL6, BCO1, BEND7, BLID, BMP7, BMP8B, BMPR1A, BMPR1B, BOC, BRCA1, BRINP3, BRME1, BTBD17, BTBD18, BTN2A2, BTN3A3, C12orf75, C13orf46, C16orf86, C1GALT1, C1QL2, C1QTNF3, C1QTNF6, C1orf54, C1orf94, C20orf144, C2orf76, C4orf51, C5, C8orf88, CA12, CA14, CABP7, CACNA1C, CACNG5, CACNG8, CAP2, CARD14, CARD18, CASP7, CASQ1, CAST, CAV1, CCDC102A, CCDC102B, CCDC121, CCDC15, CCDC150, CCDC152, CCDC159, CCDC163, CCDC169, CCDC175, CCDC191, CCDC34, CCDC71, CCDC74A, CCDC8, CCDC80, CCDC89, CCND2, CCNK, CCR1, CCS, CD160, CD2AP, CD37, CD59, CD72, CD96, CD99, CDC14A, CDC42BPG, CDC42EP4, CDC45, CDC6, CDCA7, CDH10, CDH20, CDH26, CDH4, CDK2, CDK6, CECR2, CELSR1, CENPH, CENPK, CENPQ, CENPW, CEP83, CFAP119, CFAP300, CFAP58, CGAS, CGRRF1, CHAD, CHDH, CHEK1, CHRAC1, CHRDL1, CHRFAM7A, CHST13, CHST14, CHST3, CHST4, CLEC5A, CLIP2, CLP1, CLYBL, CMBL, CMTM3, CMTR2, CNN3, CNPY1, CNR1, CNTFR, CNTLN, COBL, COL14A1, COL1A2, COL22A1, COL23A1, COL27A1, COL28A1, COL2A1, COL4A5, COL5A1, COL5A2, COX7A1, CPA3, CPAMD8, CPB1, CPHXL, CPLX3, CPNE2, CPQ, CPSF4L, CPT1A, CPXM1, CRB2, CREB3L4, CREB5, CRYZ, CSMD2, CTDSP1, CTDSP2, CTNNA3, CTNND2, CTRL, CTSO, CTXND1, CUBN, CXCL3, CXCR4, CYB5R5, CYBRD1, CYGB, CYP1B1, CYP20A1, CYP26A1, CYP26B1, CYP26C1, CYP27A1, CYP39A1, CYREN, DACH1, DAND5, DAPL1, DARS1, DAZL, DCAF4L1, DCN, DCP1B, DDB2, DDIT3, DDX4, DDX60, DEFB131B, DENND2B, DEUP1, DGKB, DGKK, DHCR7, DIABLO, DIO1, DIO3, DISC1, DKK2, DKKL1, DMC1, DNAH7, DNPEP, DOCK1, DOCK5, DPAGT1, DPH6, DPPA4, DRC10, DSCC1, DSN1, DTNA, DTX3L, DTX4, DUSP16, DUXB, DYNLRB2, EAF2, ECT2L, EDDM13, EFCC1, EFNA1, EFNB1, EFNB2, EFS, EGFR, EIF2D, EIF5AL1, ELMO1, ELMO3, ELN, ELOA, EMID1, EMP1, EMP2, EN2, ENO1, ENTPD3, EPHB2, EPHB4, ERBB2, ERF, ERGIC2, ETV4, ETV5, EVC, EVC2, EVI2B, F3, FAH, FAM107A, FAM111A, FAM111B, FAM114A1, FAM151A, FAM161A, FAM167A, FAM178B, FAM181B, FAM186A, FAM186B, FAM227B, FAM43A, FAM86B1, FAM89A, FANCA, FANCD2OS, FASTKD3, FAT1, FAT4, FAXDC2, FBXW12, FDXR, FER1L5, FES, FGF2, FGFBP3, FGFR1, FGFR2, FHIP1A, FHL5, FKBP10, FLNC, FLRT3, FMO4, FNDC7, FOLH1, FPGT, FRAS1, FREM1, FREM2, FRZB, FSIP2, FST, FUOM, FXYD2, FYCO1, FZD10, FZD7, GABRE, GABRG3, GABRR2, GAGE10, GALM, GALNT5, GAREM1, GAS2L3, GAS7, GASK1A, GATB, GCNT4, GDF10, GDPD2, GEMIN6, GFY, GGCT, GHR, GINS2, GINS4, GLB1L, GLDC, GLI1, GLI2, GLI3, GLIPR1L1, GLIPR2, GLP1R, GLUL, GLYAT, GMNN, GMPR, GNG12, GNRH1, GOLGA8M, GOLGA8N, GPC4, GPM6B, GPRC5B, GPX2, GPX7, GPX8, GRAMD1B, GREB1L, GRIA1, GRID2, GSDMD, GSDME, GSN, GSTM2, GSTM4, GSTM5, GULP1, GXYLT2, GYG1, H1-3, H1-4, H2AC12, H2AC15, H4C13, H4C2, H4C4, H4C5, HAAO, HACD4, HECTD2, HEMK2, HES2, HES4, HES5, HEXIM1, HEY2, HFE, HHAT, HHIP, HIF3A, HMGA2, HMGCL, HMGN5, HOMER3, HOMEZ, HORMAD2, HPR, HRNR, HS3ST4, HSD17B1, HVCN1, ID1, ID4, IFI44, IFI44L, IFIH1, IFT80, IGDCC3, IGF2BP2, IGF2R, IGFBP2, IL17D, IL17RB, IL17RC, IL18BP, IL33, ILDR2, INAVA, INSM2, INTU, IQCK, IRAK3, IRF3, IRS1, IRX2, IRX3, IRX4, IRX5, IRX6, ISLR, ITGA11, ITGA2, ITGA6, ITGA7, ITGA9, JAG1, JAM2, KCNH5, KCNJ14, KCNJ4, KCNK10, KCNMB3, KCNT2, KHNYN, KIAA1217, KIF13B, KIF25, KIRREL2, KLHL21, KLHL32, KNOP1, KNTC1, KRCC1, KREMEN1, KRT18, KTI12, L3HYPDH, L3MBTL2, LAMA2, LAMB4, LCAT, LCMT2, LCTL, LDB3, LFNG, LGR4, LGR6, LHCGR, LIFR, LIG1, LIMA1, LIMCH1, LIMD1, LIPG, LITAF, LMCD1, LMO3, LPAR4, LPCAT2, LPP, LRIG1, LRP10, LRP2, LRP4, LRRC1, LRRC10B, LRRC19, LRRC53, LRRC69, LRRTM4, LSM6, LTBP3, LUM, LYVE1, LZTFL1, MAEL, MAFB, MAGT1, MAMSTR, MANEA, MAOA, MAP3K15, MAP3K20, MAP7D3, MAPK10, MARVELD3, MAS1, MASP1, MATN2, MBD6, MBNL3, MCC, MCM2, MCM5, MCM6, MDFI, MDFIC, MDH1B, MDK, MEF2B, MEGF10, MEGF6, MEIKIN, MEIOC, MEIS1, MEP1B, MESP2, METAP1D, METRN, METTL25B, MFAP2, MFAP5, MGAM, MGST1, MIA, MINDY4, MLC1, MLIP, MLPH, MMACHC, MMS22L, MN1, MOB3B, MOB3C, MOV10, MOXD1, MPDZ, MRAP2, MRM3, MS4A14, MS4A8, MSANTD4, MSRB1, MSRB2, MSX2, MTAP, MTMR10, MTMR11, MTNR1B, MTSS2, MUC1, MXRA8, MYLK, MYO1H, NAALADL2, NADSYN1, NANOG, NASP, NBPF14, NBPF19, NBPF26, NCALD, NCKAP5, NCR3LG1, NDST3, NECTIN3, NEDD1, NEDD4, NEK7, NEMP2, NES, NFATC4, NFKBIB, NGEF, NHERF1, NHSL1, NHSL2, NIBAN1, NIT1, NKAIN4, NKX2-2, NLRP3, NLRX1, NMNAT2, NOD1, NOD2, NOG, NOS1AP, NOTCH1, NOTCH2, NOTCH2NLA, NOTCH2NLC, NPFF, NPHP1, NPHP3, NPHS1, NPIPB2, NPTX2, NPY, NR1H3, NR2E3, NR3C2, NR4A3, NRP1, NT5C, NTNG2, NUDT12, NUDT6, NUDT7, NUDT8, NUPR2, OAS3, ODAD2, OMA1, OMG, OPN3, OR51I2, OR7D2, ORC1, OSBPL9, OSGIN2, OTOG, PABPC4L, PALMD, PARD3B, PARP14, PARP4, PARP9, PAX3, PAX6, PBXIP1, PC, PCDH8, PCDHGA12, PCDHGB7, PCDHGC3, PCGF5, PCSK1, PCSK5, PCSK6, PCYT1B, PDE1A, PDGFC, PDGFD, PDGFRL, PDIA4, PDIA5, PDLIM3, PDLIM5, PDPN, PDZRN4, PEX11A, PEX12, PGBD2, PGCKA1, PGM5, PGPEP1, PHETA2, PHEX, PHF11, PHF21B, PHLDA1, PHOSPHO2, PHYKPL, PIGC, PIK3C2G, PINLYP, PIRT, PKDCC, PLA2G4A, PLAG1, PLAUR, PLCD1, PLCE1, PLCH1, PLCXD1, PLD1, PLD2, PLEKHA7, PLEKHG4B, PLEKHH2, PLEKHO2, PLIN1, PLIN3, PLIN5, PLP1, PLPP2, PLPP3, PLSCR4, PLTP, PM20D2, PMEPA1, PNPLA1, POLE2, POLI, POU3F3, PPM1H, PPP1R13L, PPP1R14C, PREX1, PRH2, PRKD1, PRKD3, PRL, PROC, PROM1, PRR22, PRR5L, PRSS27, PRSS35, PRSS48, PRSS51, PRSS55, PRTG, PSAT1, PSG9, PSMB10, PSPN, PTCH1, PTCH2, PTER, PTF1A, PTGFR, PTK2B, PTN, PTPN13, PTPN7, PTPRM, PXDC1, PYROXD2, QKI, QPRT, QTMAN, RAB13, RAB34, RAB37, RAB9A, RAD51B, RAET1E, RAMP3, RARB, RARG, RARRES2, RASA3, RASGRP1, RASSF2, RBM43, RERG, REST, RETREG1, RFTN2, RFX2, RFX4, RGMA, RGS20, RHBDF1, RHCG, RHOJ, RHPN2, RIGI, RIPK2, RMDN2, RMI2, RNASE4, RNASEH2C, RNASEL, RNF135, RNF213, RNF43, RPA3, RRBP1, RUBCNL, RUNX2, S100PBP, S1PR1, SAMD11, SAMD13, SAMD15, SAMD9L, SARDH, SATB1, SCARA3, SCN4B, SCN5A, SCUBE2, SDK2, SDSL, SEL1L3, SELENOP, SEMA5B, SEMA6A, SERPINB1, SERPINI2, SERTAD4, SFRP2, SFRP4, SGK2, SH3D19, SHC1, SHCBP1L, SHE, SHISAL2A, SHQ1, SHROOM3, SHROOM4, SIPA1L1, SIPA1L3, SIRPA, SIX5, SKIDA1, SLC10A7, SLC12A4, SLC12A9, SLC15A5, SLC16A13, SLC17A8, SLC1A3, SLC22A1, SLC27A1, SLC2A10, SLC2A12, SLC35F1, SLC4A4, SLC5A9, SLC6A20, SLC7A3, SLCO1C1, SLF2, SLITRK6, SLN, SMAD3, SMAD9, SMCO4, SMIM20, SMIM3, SMO, SMOC1, SNED1, SNX7, SOHLH2, SORBS1, SORCS2, SOWAHB, SOX1, SOX2, SOX3, SOX6, SOX8, SOX9, SP110, SPAG8, SPARCL1, SPATA13, SPATA2, SPATA24, SPATA2L, SPATA6, SPATS1, SPHK1, SPICE1, SPIN2B, SPINK9, SPMAP2L, SPRED2, SPRY1, SPRY2, SPTLC3, SRBD1, SSBP2, ST3GAL4, ST8SIA1, ST8SIA5, STIM2, STK17B, STK26, STK3, STK32B, STK33, STMND1, STOM, STON1, STON1-GTF2A1L, STUM, STXBP3, SUCLG2, SUMO4, SVEP1, SWT1, SYNJ2, SYTL4, SYTL5, TANC1, TAS2R19, TBC1D7, TCF7L1, TCTN1, TDRD10, TEAD2, TEAD3, TEKT5, TENT5A, TET1, TEX29, TGFB2, TGIF2, THAP9, THNSL2, THRB, THSD4, THSD7A, TIGD1, TIGD3, TIGD6, TIMELESS, TIMP1, TIMP4, TJAP1, TJP2, TKTL1, TLCD2, TLE1, TM6SF2, TMC1, TMCC3, TMEM131L, TMEM170A, TMEM200C, TMEM215, TMEM218, TMEM220, TMEM235, TMEM238, TMEM256, TMEM35B, TMEM63A, TMEM98, TMOD1, TMPRSS13, TMTC4, TNC, TNFAIP8, TNFRSF11B, TNFRSF19, TNIP1, TNS1, TNS3, TONSL, TOR1AIP1, TP53, TP53I13, TP53I3, TPCN1, TPRG1, TPTE, TPTE2, TRABD2B, TRAF3, TRAM2, TRIAP1, TRIM21, TRIM22, TRIM34, TRIM47, TRIM5, TRIM56, TRIM65, TRIM66, TRIP10, TRIP13, TRIQK, TRMT9B, TRPS1, TSPAN10, TSPAN33, TSPAN6, TTC23, TTC23L, TTC27, TTLL4, TTLL5, TTYH1, TTYH2, TULP3, TYMS, UHRF1, UNC13B, UNC80, UQCRHL, USH1C, USP18, USP6, UTP11, VAMP1, VAT1L, VAV2, VEPH1, VGLL3, VIL1, VIM, VMAC, WARS2, WDHD1, WDR49, WDR5B, WDR90, WIPF2, WNT11, WNT3, WNT5A, WNT9B, WSCD1, WWOX, XKR5, XYLT1, YAP1, ZBTB26, ZC2HC1B, ZCCHC24, ZDHHC14, ZEB2, ZFAND6, ZFP36L1, ZIC1, ZIC3, ZIC5, ZMYND12, ZNF114, ZNF132, ZNF19, ZNF200, ZNF221, ZNF257, ZNF334, ZNF419, ZNF438, ZNF442, ZNF486, ZNF487, ZNF517, ZNF536, ZNF563, ZNF57, ZNF597, ZNF619, ZNF625, ZNF680, ZNF687, ZNF704, ZNF775, ZNF813, ZNF816, ZNF823, ZNF830, ZNF90, ZNRF3, ZXDA

Column: mmc1.xlsx-Table_S7-Unnamed_86
Genes (1131): A2ML1, ABCB11, ABCC2, ABHD17C, ACACB, ACAD11, ACADL, ACER1, ACKR4, ACOT11, ACOX2, ACP6, ACSF2, ACSS1, ACSS3, ADAM33, ADAMTS12, ADAMTS16, ADAMTS17, ADAMTS3, ADAMTSL1, ADCY2, ADGB, ADGRA3, ADGRD2, ADGRV1, ADH4, ADH6, ADHFE1, ADIRF, ADPRS, ADRA1A, AGAP9, AGBL1, AGBL2, AGBL4, AGPAT2, AGTRAP, AHNAK, AIPL1, AJUBA, AK4, AK7, AK8, AKAP14, AKNA, ALDH1L1, ALG1, AMPD3, ANGPT1, ANKDD1B, ANKFN1, ANKMY1, ANKRD30A, ANKRD42, ANKRD45, ANKRD53, ANOS1, ANTXR2, ANXA1, ANXA2, APCDD1L, APOBEC3D, AQP1, AQP4, AR, ARAP2, ARHGAP39, ARHGEF10, ARHGEF26, ARHGEF28, ARMC2, ARMC3, ARMH1, ARRDC4, ASB18, ASPA, ASS1, ATP1A4, ATP2C2, ATXN1, AVIL, AXDND1, B3GLCT, B3GNT3, B9D1, BAIAP3, BBOF1, BBOX1, BBS4, BCAN, BCL2, BCL2L15, BCO1, BHLHE40, BHMT, BHMT2, BICC1, BMP3, BMP7, BMPR1B, BOC, BTBD18, BTC, BTN2A2, C10orf105, C10orf143, C11orf97, C12orf42, C14orf39, C16orf46, C16orf86, C16orf96, C19orf18, C19orf44, C1GALT1C1, C1R, C1RL, C1orf141, C1orf198, C1orf94, C2orf72, C2orf81, C3orf22, C3orf52, C5, C6orf118, C6orf52, C7orf57, C8orf34, CA13, CA3, CA5A, CABCOCO1, CACTIN, CALCB, CAPS, CAPSL, CAPZA3, CARD14, CARD18, CATIP, CATSPERD, CCDC102A, CCDC13, CCDC146, CCDC157, CCDC159, CCDC160, CCDC170, CCDC175, CCDC180, CCDC181, CCDC190, CCDC191, CCDC198, CCDC30, CCDC39, CCDC40, CCDC69, CCDC74A, CCDC74B, CCDC78, CCDC8, CCDC80, CCDC81, CCDC9B, CCN2, CCNO, CD109, CD36, CD38, CD44, CD72, CD99, CDC42EP1, CDCA7L, CDHR4, CDK20, CDK9, CDKL4, CELA2B, CELSR1, CEMIP, CEP126, CEP83, CFAP100, CFAP107, CFAP119, CFAP126, CFAP144, CFAP157, CFAP206, CFAP210, CFAP221, CFAP251, CFAP263, CFAP276, CFAP299, CFAP300, CFAP418, CFAP43, CFAP44, CFAP45, CFAP46, CFAP47, CFAP52, CFAP53, CFAP54, CFAP57, CFAP58, CFAP61, CFAP65, CFAP69, CFAP70, CFAP73, CFAP74, CFAP77, CFAP90, CFAP91, CFAP92, CFAP95, CFAP96, CFAP97D2, CFAP99, CHST13, CHST3, CHST4, CHST6, CHST9, CIART, CIB1, CIBAR2, CIMAP1B, CIMAP3, CIMIP2B, CIMIP2C, CIMIP5, CIMIP6, CLBA1, CLDN16, CLDN18, CLEC18B, CLEC19A, CLHC1, CLU, CLXN, CMC4, CMTM4, CNMD, CNN3, CNTNAP3C, CNTRL, COBL, COL11A1, COL12A1, COL16A1, COL21A1, COL22A1, COL27A1, COL4A5, COL4A6, COLEC12, COLQ, CORT, COX6B2, CP, CPA3, CPB1, CPXM2, CRB1, CRB2, CREB3L3, CRISPLD1, CROCC2, CRX, CRYBB3, CSPP1, CTF1, CXCL3, CYB5R5, CYBRD1, CYP1B1, CYP26B1, CYP27A1, CYP27C1, CYP39A1, CYP3A43, DACH2, DAW1, DCDC1, DCDC2, DCT, DDIT4L, DDR2, DEFB131B, DENND2B, DEUP1, DGAT2L6, DHODH, DIXDC1, DKKL1, DLEC1, DLL1, DMRT3, DMWD, DNAAF1, DNAAF11, DNAAF3, DNAAF4, DNAAF8, DNAH1, DNAH11, DNAH12, DNAH2, DNAH3, DNAH5, DNAH6, DNAH7, DNAH9, DNAI1, DNAI2, DNAI3, DNAI4, DNAI7, DNAJB13, DNAJB7, DNAL1, DNALI1, DOC2A, DPEP1, DPH6, DPP7, DPY19L4, DRC1, DRC10, DRC11, DRC12, DRC3, DRC7, DRC8, DRC9, DTHD1, DUSP14, DUSP18, DYDC2, DYNC2H1, DYNC2LI1, DYNLRB2, DYNLT5, DZANK1, DZIP1L, EAF2, ECM2, ECRG4, ECT2L, EDDM13, EDNRB, EEPD1, EFCAB10, EFCAB11, EFCAB12, EFCAB6, EFCC1, EFEMP1, EFHB, EFHC1, EFHC2, EFHD1, EFNA4, EGF, EIF4EBP3, EIF5A2, ELF4, ELN, EML3, ENKD1, ENKUR, ENO3, ENO4, ENOSF1, ENPEP, ENPP2, ENTREP1, EPHB4, EPHX2, ERBB2, ERICH3, ESR1, EVA1A, EVC2, EVI5, EYA1, EYA4, F3, FAH, FAM107A, FAM110C, FAM117A, FAM135B, FAM167B, FAM181A, FAM184A, FAM186A, FAM216B, FAM227A, FAM47E, FAM81A, FAM81B, FAM89A, FAM90A26, FANK1, FAS, FAXDC2, FBLN2, FBLN5, FBN2, FBXL13, FBXL7, FBXO32, FBXW9, FEZF1, FGF2, FHAD1, FHIP1A, FKBP9, FLACC1, FLG, FLNC, FLVCR2, FMO3, FNDC7, FOS, FOXJ1, FREM1, FRMPD2, FSIP1, FSTL1, FTCDNL1, FXYD2, FYB2, FYCO1, GABPB2, GABRG1, GAGE10, GALNS, GALNT3, GALNT5, GAS2L1, GAS2L2, GAS7, GASK1B, GCNT4, GDA, GDPD2, GEMIN6, GFAP, GHRHR, GJA1, GLB1L2, GLDC, GLI3, GLIPR1L2, GLIS3, GLUD1, GLYAT, GMNC, GMPPA, GMPR, GNG12, GOLGA8H, GOLGA8M, GOLGA8R, GPAT2, GPC4, GPM6B, GPR35, GPR39, GRAMD2A, GRAMD2B, GREB1L, GRIN2A, GSTM2, GSTO2, GUCY2C, GYG1, GYG2, H2AC15, HAPLN3, HEATR5A, HEBP1, HEPACAM, HEPN1, HERC6, HHAT, HHATL, HIF3A, HKDC1, HNF4G, HOATZ, HOGA1, HOXB3, HOXD3, HRK, HSD17B14, HSDL2, HTR2A, HVCN1, HYDIN, ID4, IDNK, IFI27, IFI6, IFIH1, IFT122, IFT140, IFT38, IFT54, IFT56, IFT74, IFT88, IGSF1, IGSF11, IGSF5, IL12A, IL15, IL16, IL17RE, IL5RA, INHBB, INSL5, INTU, IQANK1, IQCC, IQCE, IQCH, IQCK, IQCN, IQGAP2, IQUB, IRF2BP1, IRX2, ITGA2, ITGB4, ITGB5, ITGB8, ITPKB, ITPR2, JAM2, JHY, JOSD2, KCNG1, KCNJ10, KCNK13, KCNN3, KCNQ4, KCTD11, KCTD15, KIAA1671, KIAA2012, KIF19, KIF24, KIF27, KIF6, KIF9, KLHL25, KLHL32, KLHL41, KLK14, KLRD1, KNDC1, KRT18, KRT8, KY, LAMA1, LAMA3, LAMA4, LAMP5, LCA5L, LDHD, LEKR1, LGALS9, LHCGR, LIAT1, LIFR, LILRB3, LIMCH1, LIPG, LIPH, LIX1, LMLN, LMNTD1, LMO3, LMOD1, LOX, LPAR1, LPAR3, LPAR4, LRGUK, LRIG3, LRP2, LRP2BP, LRRC17, LRRC19, LRRC2, LRRC23, LRRC34, LRRC37A, LRRC43, LRRC46, LRRC66, LRRC71, LRRC74B, LRRC9, LRRIQ1, LRTM1, LRTOMT, LTB4R, LTBP1, LTBP3, LYVE1, LZTFL1, MAGED4, MAMDC2, MAP3K19, MAP3K8, MAPK15, MARVELD2, MARVELD3, MASP1, MCMDC2, MDH1B, ME1, MED12L, MEF2B, MEIG1, METTL24, METTL27, MFAP4, MFGE8, MGMT, MGST1, MIA, MIF4GD, MINDY4, MIPEP, MISO1, MKS1, MKX, MLC1, MLF1, MLIP, MMEL1, MMP23B, MNS1, MOB1B, MOK, MORN1, MORN3, MORN5, MOV10, MOXD1, MRAP, MROH7, MROH9, MTMR10, MTMR11, MTNR1B, MTTP, MUC13, MUSK, MX1, MXRA8, MYO1E, MYO5C, MYOM2, MYORG, MYOZ2, MYOZ3, NAA11, NACC2, NADK2, NBPF10, NBPF14, NBPF19, NCKAP5, NEBL, NEK11, NEK5, NFATC1, NFATC2, NFIA, NFIX, NFKB2, NHERF1, NIM1K, NKAIN4, NLRC3, NME5, NME9, NOTCH2, NOTCH2NLA, NOXRED1, NPFFR1, NPHP1, NPHP4, NPIPA3, NPNT, NR4A3, NRG4, NSMF, NSUN7, NTRK2, NUAK2, NUDT7, NUP62CL, NWD1, ODAD1, ODAD2, ODAD3, ODAD4, OLFML2B, OLIG3, ONECUT3, OPHN1, OPN3, OR51I2, OR52H1, ORAI1, OSCP1, OSTN, OVOL3, OXER1, P2RX6, P2RY14, P3H2, PACRG, PALLD, PALS1, PARD3B, PARD6B, PARP14, PARP4, PAX3, PAX7, PBXIP1, PCGF5, PCSK4, PCYT1B, PDLIM5, PDZRN4, PEX11A, PFKFB1, PGM5, PHF11, PHGDH, PHKA1, PHYHD1, PHYHIPL, PI15, PI16, PIERCE2, PIH1D2, PIK3C2G, PIRT, PITX2, PLAAT3, PLCD3, PLCE1, PLCH1, PLCZ1, PLD2, PLEKHA4, PLEKHA7, PLEKHG4B, PLIN1, PLIN3, PLIN5, PLOD2, PLPP1, PLPP3, PLSCR4, PLTP, PLXNB1, PMP22, PNP, POFUT2, POLN, POTEF, POTEI, POU3F2, POU6F2, PPIC, PPIL6, PPP1R12B, PPP1R1B, PPP1R42, PRDM16, PRDM5, PRDM6, PRIMA1, PRMT2IP, PRODH, PROSER3, PRR29, PRR5L, PRSS35, PRSS51, PRSS55, PRXL2C, PSAT1, PTPN13, PTPN21, PTPRQ, PTPRT, PTRH1, PYROXD2, QKI, RAB11FIP5, RAB25, RAB36, RAB40A, RAB42, RABL2A, RABL2B, RAC2, RAD9A, RAD9B, RAET1E, RAMP1, RANBP3L, RARRES2, RASSF9, RBM20, RBM43, RBP4, RCL1, RDH10, RDH5, RERGL, RETREG1, RFTN2, RFX2, RFX3, RFX4, RGN, RGS22, RHCG, RHPN1, RHPN2, RIBC1, RIBC2, RILPL2, RIPOR3, RNASE4, RNF213, ROPN1L, RPE65, RPGR, RPS6KA2, RREB1, RRH, RSAD2, RSPH1, RSPH10B, RSPH10B2, RSPH14, RSPH3, RSPH4A, RSPH9, RSPO2, RSPO3, RTKN, S1PR1, S1PR2, SAA1, SACK1H, SAMD15, SAMD9L, SAXO2, SAXO4, SBSPON, SCARA3, SCIN, SCO2, SCPEP1, SDHAF3, SDR42E2, SEMA5B, SENP8, SERPINI2, SERTM1, SFXN5, SGCG, SGK2, SIDT1, SIM2, SIPA1L1, SIRAL2, SLC14A2, SLC15A2, SLC15A5, SLC16A12, SLC17A8, SLC22A1, SLC22A13, SLC22A3, SLC22A6, SLC24A1, SLC24A5, SLC25A35, SLC2A10, SLC2A12, SLC35D2, SLC41A1, SLC45A3, SLC47A2, SLC51B, SLC5A9, SLC7A10, SLC7A11, SLC9C1, SLC9C2, SLFN12, SLFN13, SMIM11, SMIM5, SMO, SMOC1, SMPD2, SNCAIP, SNTB1, SNX31, SOX1, SOX2, SOX6, SOX9, SPA17, SPACA9, SPACDR, SPAG1, SPAG16, SPAG17, SPAG6, SPAG8, SPARCL1, SPATA13, SPATA17, SPATA18, SPATA33, SPATA4, SPATA6L, SPEF1, SPEF2, SPICE1, SPMIP3, SPMIP6, SPON1, SPTSSB, SSPN, STAP2, STAT1, STK3, STK33, STK36, STMND1, STOML3, STON1, STON1-GTF2A1L, STON2, STOX1, STPG2, STRIT1, STXBP4, SUGCT, SULT1A2, SULT1C4, SUMO4, SVOPL, SYDE2, SYT17, SYTL3, SYTL5, TACR1, TAF7L, TAS2R19, TC2N, TCF7L1, TCTN1, TCTN2, TEKT1, TEKT2, TEKT4, TENT5A, TEX26, TEX55, TEX9, TGFB2, TGFBI, TGFBR3, TGIF2, TGM3, THNSL2, TIGD4, TKFC, TKTL1, TLL2, TM6SF2, TMC1, TMCO4, TMEM17, TMEM186, TMEM190, TMEM221, TMEM231, TMEM232, TMEM45A, TMEM47, TMEM67, TMEM72, TMEM91, TMPRSS3, TMPRSS5, TMPRSS6, TMPRSS7, TNFRSF11B, TNN, TNNI3, TOB1, TOGARAM2, TPBG, TPPP3, TRABD2A, TRIL, TRIM34, TRIM56, TRIM61, TRIM65, TRMT2B, TRPM5, TRPM8, TRPS1, TSC22D2, TSC22D4, TSGA10, TSHR, TSNAXIP1, TSPAN19, TSPAN33, TSPAN6, TST, TTC12, TTC21A, TTC22, TTC23L, TTC29, TTC34, TTC38, TTC6, TTLL10, TTLL4, TTLL5, TTLL9, TTYH1, TYMP, UBTD1, UBXN10, UBXN11, ULK4, USP2, USP50, VAX1, VCAM1, VEPH1, VGLL3, VIPR2, VMAC, VWA3A, VWA3B, VWA5B1, WDR31, WDR35, WDR49, WDR64, WDR90, WDR93, WEE2, WFDC10B, WFDC3, WFS1, WHRN, WLS, WNT5A, WNT5B, WNT7A, WNT9A, WNT9B, WWC1, WWTR1, XPNPEP3, YAP1, ZBBX, ZBTB20, ZBTB3, ZBTB39, ZBTB7C, ZC2HC1C, ZDHHC1, ZFP36L1, ZKSCAN3, ZMAT1, ZMYND10, ZMYND12, ZNF19, ZNF214, ZNF296, ZNF396, ZNF404, ZNF473, ZNF474, ZNF487, ZNF497, ZNF503, ZNF584, ZNF816, ZNF837, ZNF98, ZNRF3, ZSCAN18, ZSCAN20, ZSWIM2

Column: mmc1.xlsx-Table_S7-Unnamed_87
Genes (1195): AASS, ABAT, ABCA1, ABCD2, ABHD1, ABHD12, ABHD3, ABTB2, ACACB, ACADL, ACAT2, ACBD7, ACCS, ACER3, ACKR3, ACOT11, ACOX2, ACP6, ACSBG1, ACSF2, ACSS1, ACSS2, ACSS3, ACTMAP, ACTN2, ADA, ADAD2, ADAMTS16, ADAMTS17, ADAMTS2, ADAMTS3, ADAMTS7, ADCK1, ADCY2, ADCY8, ADCYAP1R1, ADD3, ADGRA1, ADGRE5, ADGRG1, ADGRV1, ADHFE1, ADM, ADORA2B, ADRA1A, ADRB1, AGA, AGBL1, AGRN, AGT, AIF1L, AIFM3, AK8, ALCAM, ALDH1L1, ALDH4A1, ALPL, AMIGO1, AMOT, AMZ1, ANAPC2, ANKFN1, ANKRD20A1, ANKRD6, ANKRD9, ANO8, ANOS1, AP4E1, APC, APCDD1, APLF, APOE, AQP4, AR, ARAP1, ARAP2, ARC, ARHGAP31, ARHGAP36, ARHGAP8, ARHGEF10L, ARHGEF17, ARHGEF18, ARHGEF26, ARHGEF3, ARHGEF4, ARHGEF40, ARHGEF6, ARMH1, ARNT2, ARR3, ARSA, ARSJ, ART3, ARVCF, ARX, ASAP1, ASAP3, ASPNAT, ASTN2, ATG9A, ATP13A4, ATP13A5, ATP1A2, ATP1A4, ATP1B2, ATP2B4, ATP2C2, ATXN1, ATXN2, ATXN7L2, AXL, B3GALT5, B3GNT7, B9D2, BANK1, BBOX1, BBS2, BCAN, BCAS4, BCAT2, BCL2, BCL6, BCO1, BICC1, BIRC7, BLACAT1, BLID, BLM, BMP7, BMPR1B, BRINP3, BTBD17, BTN2A2, BTN3A2, BTN3A3, C10orf143, C16orf89, C19orf18, C1QL1, C1QL2, C1QL4, C1R, C1orf198, C1orf21, C2orf72, C3orf70, C8orf48, CA12, CABCOCO1, CABP1, CABS1, CACHD1, CACNA2D4, CACNB2, CAMK2G, CAPS, CARD19, CASK, CASKIN2, CASTOR1, CATSPERB, CBARP, CBL, CBR3, CBS, CCDC159, CCDC68, CCDC8, CCDC88C, CCL27, CCN3, CCNP, CCR1, CD101, CD44, CD58, CD82, CDC14A, CDC14B, CDC42EP1, CDC42EP4, CDCA7L, CDH1, CDH20, CDHR1, CDK18, CDK2, CDK9, CECR2, CELSR1, CERS1, CERS4, CFAP95, CFHR5, CHAD, CHDH, CHI3L1, CHKA, CHPT1, CHRNG, CHST12, CHST14, CHST3, CHST4, CHST5, CHST6, CHST7, CHSY1, CIMIP2C, CLCN2, CLDN10, CLEC18B, CLIP1, CLMB, CLU, CMKLR2, CMTM4, CMTM5, CMYA5, CNGA3, CNKSR3, CNMD, CNN2, CNN3, CNTNAP3B, CNTNAP3C, COBL, COL11A1, COL16A1, COL27A1, COL4A5, COLGALT2, CPNE2, CPNE5, CPT1A, CPXM2, CRB2, CREB3L1, CREB5, CRYBB3, CRYL1, CSGALNACT1, CSMD2, CSPG5, CST3, CTF1, CTH, CTNNA1, CTNND2, CTXND1, CUEDC1, CXCL14, CXCL3, CYP51A1, CYP7B1, CYS1, DAAM2, DAG1, DAND5, DAPK2, DBX2, DCAF4L1, DCDC2B, DCLK2, DDAH1, DDR2, DDX3X, DENND2B, DENND5A, DGKG, DGKK, DHCR24, DHRS4, DIPK1C, DLX4, DMWD, DNAAF3, DNAH1, DNAH7, DNAH8, DNAJB13, DNAJC22, DNHD1, DOCK1, DOCK10, DOK5, DPF3, DPP6, DPP8, DPYS, DRC11, DRC12, DRC5, DTHD1, DTNA, DTX4, DUSP22, E4F1, EAF2, EBF4, EDNRB, EEPD1, EFCC1, EFEMP1, EFEMP2, EFHD1, EFHD2, EFNA1, EFNA4, EFNB1, EFR3B, EGF, EGFR, EGR1, EGR3, EHD2, EIF5A2, ELFN1, ELN, ELOVL2, EML3, ENAH, ENOSF1, ENTPD2, ENTREP1, EPCIP, EPHA2, EPHB3, EPHB4, EPHX2, EPHX3, ERAP2, ERBB2, ERF, ERMAP, ESPN, ETNPPL, ETV1, EVA1C, EVC, EVC2, EYA1, EYA2, EYA4, EZR, F3, F5, FADS2, FAH, FAM107A, FAM117A, FAM120C, FAM151A, FAM181A, FAM181B, FAM194C, FANK1, FAS, FAT3, FAT4, FAXDC2, FBLN7, FBXL7, FBXO17, FDFT1, FER1L5, FERMT2, FES, FEZF1, FGD3, FGD4, FGF1, FGF2, FGFBP3, FGFR1, FGFR2, FGFR3, FGGY, FHIT, FIBIN, FICD, FJX1, FKBP10, FLNA, FLNC, FLVCR2, FMNL2, FMO4, FNBP1, FNDC3B, FOLH1, FOXB1, FOXK1, FUT2, FUT6, FUT9, FYB2, FZD9, GAB2, GABBR2, GABPB2, GALNT10, GAN, GAREM2, GARIN1A, GARNL3, GAS2L1, GAS2L2, GAS7, GASK1A, GASK1B, GBX2, GDA, GDPD2, GFAP, GHR, GHRHR, GINS3, GIPC1, GJA1, GLDC, GLIS3, GLUD1, GMPR, GNG12, GNG7, GOLGA6L2, GOLGA8J, GPC4, GPC5, GPM6B, GPR146, GPR171, GPR173, GPR37L1, GPR82, GPRC5B, GPT, GPT2, GRAMD1B, GRAMD1C, GRAMD2A, GRAMD2B, GRAMD4, GRHL1, GRID1, GRIP2, GRTP1, GRXCR1, GSAP, GSTT2B, GTF2IRD2B, GUCY2C, H6PD, HABP4, HAPLN3, HAPLN4, HARBI1, HAS2, HCRT, HDAC1, HEPACAM, HEPN1, HERC6, HES2, HES5, HEY1, HHATL, HIF3A, HKDC1, HMGCS1, HMOX1, HOGA1, HOPX, HRH1, HS3ST3B1, HS6ST1, HS6ST2, HSD17B14, HSD17B6, HSD17B7, HSD3B7, HTR2A, HTR2C, HTRA1, HVCN1, ID4, IDH1, IDUA, IFIH1, IFIT2, IGDCC3, IGDCC4, IGFN1, IGSF1, IGSF11, IGSF5, IL12A, IL17RC, IL33, INAVA, INHBB, INPPL1, INSIG1, INSYN1, INTS15, IQCE, IQCK, IQGAP2, IRF1, IRF9, IRX1, IRX3, IRX4, ITGA2, ITGA6, ITGAV, ITGB4, ITGB5, ITM2C, ITPKB, ITPR2, ITPRIPL2, IZUMO4, KANK1, KANK2, KAT2A, KAT2B, KCNC4, KCNE5, KCNG1, KCNIP1, KCNJ10, KCNJ16, KCNK10, KCNN3, KCNQ4, KCTD15, KHNYN, KIAA1671, KIF27, KIRREL3, KLF15, KLF9, KLHDC8A, KLHL21, KLHL25, KNDC1, KREMEN1, KSR1, L3MBTL4, LAG3, LAMA1, LAMA4, LAMA5, LAMP5, LCAT, LDHD, LDLR, LDLRAD3, LFNG, LGALS9, LGR6, LHFPL1, LHFPL6, LHPP, LIFR, LITAF, LIX1, LLGL1, LMO3, LPAR1, LPCAT1, LRATD2, LRFN2, LRIG1, LRP10, LRP1B, LRP4, LRP5, LRRC10B, LRRC17, LRRC37A, LRRC43, LRRC69, LRRC75B, LRRN2, LSS, LTBP1, LTBP2, LTBP3, LURAP1, LUZP2, LYN, MACC1, MAGI3, MAML2, MAMLD1, MAOA, MAP10, MAP3K8, MAPK12, MARVELD2, MARVELD3, MASP1, MC4R, MCC, MDH1B, MEF2B, MEGF6, MEI4, MFAP3L, MFGE8, MFHAS1, MGST1, MLC1, MMD2, MMEL1, MMP14, MMP28, MOB3C, MOV10, MPC1, MRC2, MROH7, MROH9, MSI2, MSMO1, MSN, MT3, MTA3, MTHFD2L, MTM1, MTMR10, MTMR11, MTSS2, MTTP, MUC1, MUC13, MUSK, MYBPC1, MYBPC2, MYH11, MYH14, MYL3, MYO15B, MYO1E, MYOM1, MYORG, NAA80, NAALAD2, NACC2, NAGPA, NAV1, NBPF10, NBPF14, NBPF19, NBPF26, NBPF9, NCAN, NCMAP, NDOR1, NDRG2, NEBL, NEDD4, NEK6, NFATC4, NFIA, NFIX, NFKB2, NHERF1, NHSL1, NID1, NIM1K, NKAIN3, NKAIN4, NKX2-2, NKX3-2, NKX6-2, NLGN4X, NLRC5, NLRP14, NLRX1, NMU, NOG, NOTCH1, NOTCH2, NOTCH2NLA, NOTCH2NLC, NOTCH3, NOX4, NPAS3, NPEPL1, NPFFR1, NPIPA2, NPIPA5, NPIPA9, NPNT, NR1H4, NR2E1, NR3C2, NRARP, NRBP2, NRK, NRP1, NRP2, NRXN1, NSDHL, NSMF, NSUN7, NT5E, NTRK2, NUDT22, NUTM2G, NXPE1, OAF, OAT, ODAD2, OLAH, OPA3, OPHN1, OPLAH, OR5K1, ORAI1, OSMR, OTX1, PABPC1L, PABPC4L, PACRG, PAFAH2, PALLD, PALS1, PAMR1, PAPOLB, PAQR6, PARD3B, PARP14, PARP3, PARP9, PAWR, PAX8, PBXIP1, PC, PCDH7, PCDHB5, PCDHGC3, PCGF1, PCGF5, PCSK4, PCSK6, PCYT1B, PCYT2, PDCL2, PDE3A, PDE4B, PDE6A, PDE9A, PDLIM5, PDLIM7, PDPN, PDZRN4, PEAK1, PGGHG, PHEX, PHF11, PHF21B, PHKA1, PHKA2, PHKG1, PHLPP1, PHYHD1, PHYHIPL, PI15, PI16, PI4K2B, PIDD1, PIK3CB, PIK3R3, PIPOX, PITPNC1, PITPNM2, PITX2, PKNOX2, PLA2G4B, PLA2G5, PLAAT3, PLAC8, PLCB3, PLCD1, PLCD3, PLD2, PLD5, PLEKHA4, PLEKHB1, PLEKHG3, PLEKHH3, PLIN5, PLOD2, PLPP3, PLTP, PLXNB1, PLXNB3, PMP2, PMP22, PNPLA3, POFUT2, POLN, POLR2J2, POLR2J3, PON2, PON3, POU6F1, POU6F2, PPARA, PPP1R1C, PPP1R42, PPP2R5A, PPP6R2, PRAG1, PRAM1, PRCP, PRDM16, PRDM5, PREX1, PRKCA, PRKCQ, PRMT2IP, PRODH, PROM2, PRR5, PRR5L, PRRX1, PRSS27, PSAT1, PTAR1, PTCH1, PTCHD1, PTHLH, PTK2B, PTN, PTPN14, PTPRE, PTPRM, PTPRT, PTPRZ1, PWWP3A, PXDN, PYCR3, PYY, QKI, RAB31, RAB34, RAB38, RAD51AP2, RAMP1, RAP1GAP, RASA4B, RASAL1, RASGRP1, RASL10A, RASSF10, RBM43, RBPMS2, RCOR1, REEP4, RENBP, REPS1, RFX3, RFX4, RGMA, RGS20, RGS22, RGS6, RHBDF1, RHBDL3, RHBG, RHCG, RHOJ, RHOXF1, RHPN1, RIPOR3, RIT2, RNF180, RNF213, ROPN1B, RPE65, RPS6KA2, RREB1, RTL9, RUFY4, RXRA, S1PR1, SALL1, SALL2, SALL3, SALL4, SAMD13, SAMD4A, SBNO2, SCARA3, SCD, SCN10A, SCNN1B, SDK2, SDSL, SEC16B, SEL1L3, SEMA4B, SEMA5B, SEPTIN9, SERPINE2, SEZ6L, SFXN5, SGK2, SGSH, SGSM1, SGSM2, SH2B2, SH2D4A, SH3D19, SH3PXD2B, SH3RF2, SHC2, SHC3, SHCBP1L, SHLD2, SHOX2, SHROOM2, SIM1, SIM2, SIPA1L1, SIX3, SIX5, SLC12A4, SLC13A3, SLC13A5, SLC15A2, SLC15A5, SLC16A12, SLC19A3, SLC1A2, SLC1A4, SLC22A3, SLC22A6, SLC24A3, SLC25A18, SLC25A20, SLC25A26, SLC25A48, SLC26A11, SLC26A6, SLC27A1, SLC2A10, SLC30A1, SLC34A2, SLC35D2, SLC36A1, SLC38A12, SLC38A3, SLC39A12, SLC39A14, SLC44A1, SLC44A3, SLC4A2, SLC4A4, SLC66A3, SLC67A1, SLC6A1, SLC6A11, SLC6A9, SLC7A10, SLC7A11, SLC7A2, SLC9A3, SLCO1C1, SLFN11, SLFN12, SLFN13, SMARCD2, SMIM10, SNCAIP, SNTA1, SNTB1, SNX33, SNX7, SOAT1, SORCS2, SOSTDC1, SOX1, SOX13, SOX2, SOX21, SOX5, SOX6, SOX8, SOX9, SPACDR, SPATA12, SPATA13, SPATA24, SPATA4, SPATA45, SPATS2L, SPDYE2, SPDYE6, SPEG, SPIRE1, SPON1, SPRED1, SPRY2, SPSB1, SPSB4, SREBF1, SREBF2, SSPN, ST3GAL4, ST8SIA1, STIM1, STIM2, STK17A, STK3, STON2, STOX1, STUM, SUCLG2, SUGCT, SULF2, SUMO4, SYDE1, SYNPO, SYNPO2L, SYT17, SYTL4, TAC4, TAF6L, TAFA1, TAOK3, TBC1D10A, TBC1D2B, TBC1D3D, TBC1D3L, TBX6, TCF7L1, TCF7L2, TCIM, TCTN1, TDO2, TEAD1, TEAD3, TECPR2, TENT5A, TET1, TEX26, TEX46, TFPI, TGFB1I1, TGFB2, TGFBR3, TGIF2, TGM3, THBS2, THBS3, THBS4, THNSL2, THRB, THSD1, TIMP3, TIMP4, TIPE3, TLCD1, TLE4, TLL2, TLN2, TM6SF2, TM7SF2, TMBIM1, TMCO4, TMED6, TMEM129, TMEM132E, TMEM164, TMEM190, TMEM221, TMEM255A, TMEM51, TMEM63A, TMPRSS5, TNC, TNFAIP6, TNFRSF11B, TNFRSF6B, TNK2, TNN, TNS1, TOB1, TOB2, TOM1L2, TP53, TPCN1, TPM2, TPP1, TPST2, TPTE, TRIB1, TRIL, TRIM45, TRIM47, TRIM6, TRIM65, TRIM66, TRIM9, TRIP6, TRPM5, TRPS1, TRPV3, TSC22D4, TSHR, TSHZ3, TSKU, TSNAXIP1, TSPAN11, TSPAN18, TSPAN5, TTC12, TTC22, TTC23, TTC38, TTC6, TTLL3, TTLL4, TTPA, TTYH1, TTYH2, TTYH3, TUBB8, TULP3, TYRO3, UBE2L5, UBIAD1, UBTD1, UBXN10, UNC93B1, UPK3BL1, URB2, USP18, USP2, USP6NL, UTRN, VAT1L, VAV2, VCAM1, VCL, VEGFA, VEPH1, VMAC, VWA3B, VWCE, WDFY2, WFDC1, WFS1, WIF1, WIPF1, WIPF2, WLS, WNT3, WNT7A, WNT7B, WNT9B, WSB1, WSCD1, WWC1, XYLT1, YAP1, ZBTB16, ZBTB20, ZBTB47, ZBTB7C, ZCCHC24, ZDHHC1, ZDHHC12, ZFP36L2, ZHX2, ZMAT3, ZNF19, ZNF416, ZNF474, ZNF503, ZNF563, ZNF584, ZNF621, ZNF710, ZNF843, ZNRF3, ZSWIM6
